Source: Rummagene, which extracts columns of genes from supplementary tables. Genes are given as human symbols even where the study used another organism, and not in the table's order.

Genes (432): ABHD14B ACER3 ACOT1 ACOX3 ACTA2 ACVR1B ACVRL1 ADA ADAM12 ADAMTS2 ADAMTSL1 ADCY7 ADCY9 ADD3 ADGRA2 ADGRE5 ADGRL2 ADH1B AFMID ALAD ALCAM ALDH1L2 ALDH3B1 AMDHD2 ANGPT1 ANK2 ANKFY1 ANLN ANPEP APBB1IP APOBEC3C AQP1 ARHGAP18 ARHGEF10 ARHGEF25 ARL4A ARL4C ATAD2 ATP8B1 BCAR3 BCAS4 BCAT2 BHMT2 BID BIRC5 BMP2K BNC2 BOLA2B BST1 BST2 BTN3A1 BTN3A2 BTN3A3 C12orf75 C1orf54 C3orf18 CA12 CACNA2D1 CAMK1 CAMK2G CAMKK2 CAVIN2 CBX4 CC2D2A CCBE1 CCDC92 CCN3 CCN5 CCNA2 CCNB1 CCNYL1 CD248 CDC14B CDC20 CDC42EP2 CDH13 CDKN3 CENPF CENPW CEP250 CFD CH25H CHCHD10 CHKB CLDN11 CLEC3B CMKLR2 COL18A1 COL4A1 COL4A2 COL5A3 COL8A1 COQ2 CORO2B COTL1 CPED1 CRIP1 CRYBG1 CTIF CUEDC1 CXCL1 CXCL12 CXCL6 CYB5A DAGLB DCBLD1 DDX60 DGLUCY DHFR DKK1 DNASE1L1 DNPH1 DSN1 EBF1 ECT2 EDA2R EEIG2 EGFL7 EIF5A2 ELL ELN EMILIN2 ENDOG ENO2 EPB41L3 EPDR1 ERAP2 EXT1 F2R F3 FAH FAM111A FAM171A1 FAM20A FANCE FARP2 FAS FBLN2 FBLN5 FES FEZ1 FGF7 FHL2 FHL3 FHOD1 FILIP1L FKBP1C FLNC FLRT2 FMNL3 FNBP1L FZD1 FZD4 GALC GALK1 GAMT GASK1B GBP1 GBP3 GDF5 GEMIN8 GLIPR2 GMNN GNAI1 GNG11 GPAM GPR153 GPR176 GRB10 GTF2H5 H1-3 H2AC13 H2BC13 H3C12 H3C14 HDAC7 HEG1 HEPH HFE HIC1 HS1BP3 HSD17B11 HSPB6 HSPB7 IFFO1 IFI27L1 IFI30 IFIT1 IL11RA IL4R IL6 IL7R INAFM1 IPO11 IRX3 ISG15 ITGA7 ITGBL1 JCAD KAT2A KCNK2 KCTD12 KDM1B KLF7 KNSTRN L3HYPDH LACC1 LAMA2 LAMB1 LARS2 LDAH LDB2 LGALS3BP LIMK1 LIPA LMCD1 LMO7 LMOD1 LOXL1 LPCAT2 LPIN3 LRP5 LRRC32 LY96 MACROD1 MANEA MAP1B MAP1LC3A MAP1S MAP3K12 MAP3K6 MAPK8IP1 MASP1 MBOAT7 MCAM MCM2 MDK ME3 MEGF6 MEST MFAP5 MGMT MICB MID1 MINDY2 MME MMP19 MOCOS MSC MSL3 MSX1 MXRA5 MYLK NCEH1 NEK6 NEMP1 NES NEXN NFATC4 NID1 NIPAL2 NLN NLRX1 NPR3 NRBP2 NRIP3 NUDT1 NUSAP1 NXN OLFM2 OLFML3 P2RX4 PAK1 PALLD PAMR1 PARP10 PARVB PBK PCBP4 PCCB PCDH18 PDCD1LG2 PDE1C PDE3A PDE5A PDGFC PDLIM1 PDZRN3 PGF PHLDB2 PIP4P2 PKDCC PLAT PLAU PLCB3 PLCL2 PLD2 PLEKHA2 PLEKHJ1 PNKD PODN POMT1 POSTN PPL PPM1M PRC1 PRIM2 PRTFDC1 PSMB9 PTER PTGFR PTPRF PTRHD1 PTTG1 PYCARD QPCT RALGPS2 RASSF3 RBMS3 RFTN1 RHOBTB2 RIMKLB RNF170 RPS6KA2 RRM2 RSPO3 S1PR2 S1PR3 SAMD1 SAMD9 SAMD9L SAMHD1 SEMA5A SERPINF1 SFRP1 SH3PXD2A SHISAL1 SHOX2 SIAE SKA2 SLC1A3 SLC25A23 SLC2A4RG SLC33A2 SLC44A1 SLC48A1 SLFN11 SLFN5 SLIT2 SLIT3 SMAD7 SMARCD3 SMIM10 SMIM29 SMYD2 SNTB1 SNX30 SPHK1 SPON2 SRGAP1 SRPX SRR ST3GAL4 STC1 STK17B STMN1 STMN2 STMN3 STS SUSD1 SVEP1 SYNPO2 SYTL2 TBC1D2 TBC1D9 TBCD TBX3 TCEA2 TCEAL7 TFPI2 THY1 TK1 TLN2 TMEM119 TMEM200B TMEM64 TNFRSF19 TOP2A TP53I11 TP53I3 TPCN1 TPM1 TPST2 TPX2 TRAK1 TRAPPC6A TRIM16 TRPV2 TSPAN9 TTC7A TTLL1 TTYH3 TUB TWIST1 TWIST2 UAP1L1 UBA7 UBE2C UBE2T UCHL1 ULBP3 UNC119 VDR VEGFC VGLL3 VPS9D1 WDFY2 WDR54 WDR76 WDR81 WEE1 WNT5A XAF1 XG YBEY ZDHHC12 ZMAT3 ZNF304 ZNF543 ZNF561 ZNF697 ZSWIM6
Column: ACR2-3-359-s006.xlsx-S4B_-_diff_exp_sample_type-Unnamed_84
Caption: 5117 (44%) were likely housekeeping genes (less than twofold differences in expression) (Supplementary Table **4A**)  Table S4  Click here for additional data file

Genes (449): ABHD14B ACER3 ACOT1 ACOX3 ACTA2 ACVR1B ACVRL1 ADA ADAM12 ADAMTS2 ADAMTSL1 ADCY7 ADCY9 ADD3 ADGRA2 ADGRL2 ADH1B AFMID ALAD ALCAM ALDH1L2 ALDH3B1 AMDHD2 ANGPT1 ANK2 ANKFY1 ANLN ANPEP APBB1IP APOBEC3C AQP1 ARHGAP18 ARHGEF10 ARHGEF25 ARL4A ARL4C ATAD2 ATP8B1 BCAR3 BCAS4 BCAT2 BHMT2 BID BIRC5 BMP2K BNC2 BOLA2B BST1 BST2 BTN3A1 BTN3A2 BTN3A3 C12orf75 C1orf54 C3orf18 CA12 CACNA2D1 CAMK1 CAMK2G CAMKK2 CAVIN2 CBX4 CC2D2A CCBE1 CCDC92 CCN5 CCNA2 CCNB1 CCNYL1 CD248 CDC14B CDC20 CDC42EP2 CDH13 CDKN3 CENPF CENPW CEP250 CFD CH25H CHCHD10 CHKB CLDN11 CLEC3B CMKLR2 COL18A1 COL4A1 COL4A2 COL5A3 COL8A1 COQ2 CORO2B COTL1 CPED1 CRIP1 CTIF CUEDC1 CXCL1 CXCL12 CXCL6 CYB5A DAGLB DCBLD1 DDX60 DGLUCY DHFR DKK1 DNASE1L1 DNPH1 DSN1 EBF1 ECT2 EDA2R EEIG2 EGFL7 EIF5A2 ELL ELN EMILIN2 ENDOG ENO2 EPB41L3 EPDR1 ERAP2 EXT1 F2R F3 FAH FAM111A FAM171A1 FAM20A FANCE FARP2 FAS FBLN2 FBLN5 FES FEZ1 FGF7 FHL2 FHL3 FHOD1 FILIP1L FKBP1C FLNC FLRT2 FMNL3 FNBP1L FZD1 FZD4 GALC GALK1 GALT GAMT GASK1B GBP1 GBP3 GDF5 GEMIN8 GLIPR2 GMNN GNAI1 GNG11 GPAM GPR153 GPR176 GRB10 GTF2H5 H1-3 H2AC13 H2AC14 H2AC16 H2AC17 H2AC8 H2BC13 H2BC14 H2BC17 H2BC9 H3C12 H3C14 H3C2 H3C3 H3C6 H3C7 H3C8 H4C13 H4C5 H4C6 HDAC7 HEG1 HEPH HFE HIC1 HS1BP3 HSD17B11 HSPB6 HSPB7 IFFO1 IFI27L1 IFI30 IFIT1 IL11RA IL4R IL6 IL7R INAFM1 IPO11 IRX3 ISG15 ITGA7 ITGBL1 JCAD KAT2A KCNK2 KCTD12 KDM1B KLF7 KNSTRN L3HYPDH LACC1 LAMA2 LAMB1 LARS2 LDAH LDB2 LGALS3BP LIMK1 LIPA LMCD1 LMO7 LMOD1 LOXL1 LPCAT2 LPIN3 LRP5 LRRC32 LY96 MACF1 MACROD1 MANEA MAP1B MAP1LC3A MAP1S MAP3K12 MAP3K6 MAPK8IP1 MARCKS MASP1 MBOAT7 MCAM MCM2 MDK ME3 MEGF6 MEST MFAP5 MGMT MICB MID1 MINDY2 MME MMP19 MOCOS MSC MSL3 MSX1 MXRA5 MYLK NCEH1 NEK6 NEMP1 NES NEXN NFATC4 NID1 NIPAL2 NLN NLRX1 NPR3 NRBP2 NRIP3 NUDT1 NUSAP1 NXN OLFM2 OLFML3 ORAI1 P2RX4 PAK1 PALLD PAMR1 PARP10 PARVB PBK PCBP4 PCCB PCDH18 PDCD1LG2 PDE1C PDE3A PDE5A PDGFC PDLIM1 PDZRN3 PGF PHLDB2 PIP4P2 PKDCC PLAT PLAU PLCB3 PLCL2 PLD2 PLEKHA2 PLEKHJ1 PNKD PODN POMT1 POSTN PPL PPM1M PRC1 PRIM2 PRTFDC1 PSMB9 PTER PTGFR PTPRF PTRHD1 PTTG1 PYCARD QPCT RALGPS2 RASSF3 RBMS3 RFTN1 RHOBTB2 RIMKLB RNF170 RPS6KA2 RRM2 RSPO3 S1PR2 S1PR3 SAMD1 SAMD9 SAMD9L SAMHD1 SEMA5A SERPINF1 SFRP1 SH3PXD2A SHISAL1 SHOX2 SIAE SKA2 SLC1A3 SLC25A23 SLC2A4RG SLC33A2 SLC44A1 SLC48A1 SLFN11 SLFN5 SLIT2 SLIT3 SMAD7 SMARCD3 SMIM10 SMIM29 SMYD2 SNTB1 SNX30 SPHK1 SPON2 SRGAP1 SRPX SRR ST3GAL4 STC1 STK17B STMN1 STMN2 STMN3 STS SUSD1 SVEP1 SYNPO2 SYTL2 TBC1D2 TBC1D9 TBCD TBX3 TCEA2 TCEAL7 TFPI2 THY1 TK1 TLN2 TMEM119 TMEM200B TMEM64 TNFRSF19 TOP2A TP53I11 TP53I3 TPCN1 TPM1 TPST2 TPX2 TRAK1 TRAPPC6A TRIM16 TRPV2 TSPAN9 TTC7A TTLL1 TTYH3 TUB TUBB3 TWIST1 TWIST2 UAP1L1 UBA7 UBE2C UBE2T UCHL1 ULBP3 UNC119 VDR VEGFC VGLL3 VPS9D1 WDFY2 WDR54 WDR76 WDR81 WEE1 WNT5A XAF1 XG YBEY ZDHHC12 ZMAT3 ZNF304 ZNF543 ZNF561 ZNF697 ZSWIM6
Column: ACR2-3-359-s006.xlsx-S4B_-_diff_exp_sample_type-Unnamed_85
Caption: 5117 (44%) were likely housekeeping genes (less than twofold differences in expression) (Supplementary Table **4A**)  Table S4  Click here for additional data file

Genes (116): AASS ABCA5 ABCC9 ACAD11 ACAD8 AGO3 AGO4 ANKHD1 ARID4A BKGD BOC CASD1 CCDC186 CD302 CEP68 CEP95 CGRRF1 CHKA CHORDC1 CNOT6L DCHS1 DCP2 DENND11 DHX36 DIPK2A DNAJB14 DUSP22 DYNC2I1 E2F6 EME2 ETNK1 FBXO44 FOS FOXO4 GMCL1 HSD17B14 IFT88 IGF1R IL6R INSIG2 IRS2 JMY KANSL1L KDM3A KDM4C KLHL28 L3MBTL3 LMBR1L LYST MAGI1 MAP1LC3C MATN2 MOSMO MYLIP MYSM1 NAPB NFAT5 NPIPA1 NPIPA8 OMA1 PAN2 PEX1 PGPEP1 PHF10 PLEKHA1 PLEKHA5 PLXNB1 POLI PPP1R21 RAP1A RBM7 RNF103 RNF217 RNFT1 ROR2 RPAIN RSBN1 SENP7 SH3BP2 SLC25A33 SLC26A11 SLC27A1 SLC40A1 SPPL3 STK3 STON1 TANC1 TBCK THADA THOC1 THRB TM2D3 TMEM135 TMEM204 TP53INP1 TRAPPC2 TTBK2 U2AF1 UBE2W VAMP4 VPS13A WDSUB1 WWP1 ZBTB10 ZBTB34 ZFC3H1 ZNF300 ZNF397 ZNF471 ZNF516 ZNF608 ZNF654 ZNF75D ZNF780A ZNF783 ZNF844
Column: ACR2-3-359-s006.xlsx-S4B_-_diff_exp_sample_type-Unnamed_91
Caption: 5117 (44%) were likely housekeeping genes (less than twofold differences in expression) (Supplementary Table **4A**)  Table S4  Click here for additional data file

Genes (117): AASS ABCA5 ABCC9 ACAD11 ACAD8 AGO3 AGO4 ANKHD1 ARID4A BKGD BOC CASD1 CCDC186 CD302 CEP68 CEP95 CGRRF1 CHKA CHORDC1 CNOT6L DCHS1 DCP2 DENND11 DHX36 DIPK2A DNAJB14 DUSP22 DYNC2I1 E2F6 EME2 ETNK1 FBXO44 FOS FOXO4 GMCL1 HSD17B14 IFT88 IGF1R IL6R INSIG2 IRS2 JMY KANSL1L KDM3A KDM4C KLHL28 L3MBTL3 LMBR1L LYST MAGI1 MAP1LC3C MATN2 MOSMO MYLIP MYSM1 NAPB NFAT5 NPIPA1 NPIPA8 OMA1 PAN2 PEX1 PGPEP1 PHF10 PLEKHA1 PLEKHA5 PLXNB1 POLI PPP1R21 RAP1A RBM7 RNF103 RNF217 RNFT1 ROR2 RPAIN RSBN1 SENP7 SH3BP2 SLC25A33 SLC26A11 SLC27A1 SLC40A1 SPPL3 STK3 STON1 TAF15 TANC1 TBCK THADA THOC1 THRB TM2D3 TMEM135 TMEM204 TP53INP1 TRAPPC2 TTBK2 U2AF1 UBE2W VAMP4 VPS13A WDSUB1 WWP1 ZBTB10 ZBTB34 ZFC3H1 ZNF300 ZNF397 ZNF471 ZNF516 ZNF608 ZNF654 ZNF75D ZNF780A ZNF783 ZNF844
Column: ACR2-3-359-s006.xlsx-S4B_-_diff_exp_sample_type-Unnamed_92
Caption: 5117 (44%) were likely housekeeping genes (less than twofold differences in expression) (Supplementary Table **4A**)  Table S4  Click here for additional data file

Genes (228): ACAN ADAMTSL2 ADGRG6 ANK3 ANOS1 AOC2 AQP3 ATF7IP2 B3GNT7 B4GALNT3 B4GALT6 BAMBI BCL2 BEX2 BEX5 BGN BMP2 BMP6 BMPER C1QTNF3 CCDC7 CCDC85A CCN6 CD8B CD8B2 CDKL1 CDO1 CDRT4 CHAC2 CHAD CHADL CHDH CHI3L2 CHST10 CHST3 CHST6 CILP CILP2 CLEC3A CLU CNMD CNTFR COL10A1 COL11A1 COL11A2 COL27A1 COL2A1 COL9A2 COL9A3 COLGALT2 COMP CPAMD8 CRISPLD1 CSPG4 CXCL14 CYTL1 DDIT4L DIO3 DLX5 DNAH11 DRC11 DSP DYNC1I1 ECRG4 EDIL3 EGFLAM EMILIN1 EMILIN3 ENPP1 EPHB3 EPS8L2 EXTL1 F5 FBXO2 FGFBP2 FGFR2 FGFR3 FGFRL1 FHIP1A FMOD FOXA3 FOXD1 FRMD4B FRY FRZB FXYD6 FXYD6-FXYD2 FZD8 FZD9 GAB1 GABRA4 GALE GPC5 GPC6 GPR75 GPR88 GPRC5B GPRC5C GPSM1 HAPLN1 HHAT HHIPL2 HS3ST3A1 IBSP IL17D IL17RB ISG20 ISM1 ITGA10 ITIH6 ITM2A IVNS1ABP KCNA6 KCNK5 KCNMA1 KCNQ5 KCNT2 KIAA1755 KRT18 KRT8 LAG3 LRP8 MALL MATN3 MBOAT1 MCOLN2 MDFI MELTF MFAP3L MGP MIA MSMP MSRB1 MYO10 MYO5B NEBL NGEF NIM1K NOS2 NRK NTN1 OGN OMD ORMDL3 P3H2 PALD1 PALS2 PAPPA PAPSS2 PCDHGA2 PCOLCE2 PEG3 PHGDH PHOSPHO1 PIEZO2 PIWIL4 PKN3 PPP4R4 PRKCA PRKCQ PRKCZ PSAT1 PUS10 PXYLP1 PYCR1 RAB11FIP4 RANBP3L RAP1GAP2 RNF19B S100A1 S100A2 S100A3 S100B SBSPON SCARA3 SCIN SCNN1A SCRG1 SCUBE1 SDC1 SDK2 SDR42E1 SEMA3D SEMA3E SEPTIN5 SERPINA1 SERPINA10 SERPINA3 SERPINA5 SERPINA6 SH3BP2 SHISA2 SLC14A1 SLC27A4 SLC38A1 SLC38A3 SLC40A1 SLITRK4 SMOC2 SMOX SNORC SOD3 SOX5 SOX9 SPATA13 SPINT2 SSTR2 SSTR5 ST6GAL1 STEAP3 STK26 TAC1 TCEAL2 TENT5B TF TGFA TIAM2 TMEM26 TNFRSF11B TOR4A TPD52L1 TRPV4 TSC22D1 WWP2 ZBTB18 ZNF385C ZNF385D ZNF853
Column: ACR2-3-359-s006.xlsx-S4C_-_candidate_markers-Table_S4C_Sorting_of_all_6430_differentially_expressed_genes_into_categories_of_AC_AC_FLS_and_FLS_candidate_markers
Caption: 5117 (44%) were likely housekeeping genes (less than twofold differences in expression) (Supplementary Table **4A**)  Table S4  Click here for additional data file

Genes (230): ACAN ADAMTSL2 ADGRG6 ANK3 ANOS1 AOC2 AQP3 ATF7IP2 B3GNT7 B4GALNT3 B4GALT6 BAMBI BCL2 BEX2 BEX5 BGN BMP2 BMP6 BMPER C1QTNF3 CASP12 CCDC7 CCDC85A CCN6 CD8B CD8B2 CDKL1 CDO1 CDRT4 CHAC2 CHAD CHADL CHDH CHI3L2 CHST10 CHST3 CHST6 CILP CILP2 CLEC3A CLU CNMD CNTFR COL10A1 COL11A1 COL11A2 COL27A1 COL2A1 COL9A2 COL9A3 COLGALT2 COMP CPAMD8 CRISPLD1 CSPG4 CXCL14 CYTL1 DDIT4L DIO3 DLX5 DNAH11 DRC11 DSP DYNC1I1 ECRG4 EDIL3 EGFLAM EMILIN1 EMILIN3 ENPP1 EPHB3 EPS8L2 EXTL1 F5 FBXO2 FGFBP2 FGFR2 FGFR3 FGFRL1 FHIP1A FMOD FOXA3 FOXD1 FRMD4B FRY FRZB FXYD6 FXYD6-FXYD2 FZD8 FZD9 GAB1 GABRA4 GALE GPC5 GPC6 GPR75 GPR88 GPRC5B GPRC5C GPSM1 HAPLN1 HHAT HHIPL2 HS3ST3A1 IBSP IL17D IL17RB ISG20 ISM1 ITGA10 ITIH6 ITM2A IVNS1ABP KCNA6 KCNK5 KCNMA1 KCNQ5 KCNT2 KIAA1755 KRT18 KRT8 LAG3 LRP8 MALL MATN3 MBOAT1 MCOLN2 MDFI MELTF MFAP3L MGP MIA MSMP MSRB1 MYO10 MYO5B NEBL NGEF NIM1K NOS2 NRK NTN1 OGN OMD ORMDL3 P3H2 PALD1 PAPPA PAPSS2 PCDHGA2 PCOLCE2 PEG3 PHGDH PHOSPHO1 PIEZO2 PIWIL4 PKN3 PPP4R4 PRKCA PRKCQ PRKCZ PSAT1 PUS10 PXYLP1 PYCR1 RAB11FIP4 RANBP3L RAP1GAP2 RNF19B S100A1 S100A2 S100A3 S100B SBSPON SCARA3 SCIN SCNN1A SCRG1 SCUBE1 SDC1 SDK2 SDR42E1 SEMA3D SEMA3E SEPTIN5 SERPINA1 SERPINA10 SERPINA3 SERPINA5 SERPINA6 SH3BP2 SHISA2 SLC14A1 SLC27A4 SLC38A1 SLC38A3 SLC40A1 SLC5A3 SLITRK4 SMOC2 SMOX SNORC SOD3 SOX5 SOX9 SPATA13 SPINT2 SSTR2 SSTR5 ST6GAL1 STEAP3 STK26 TAC1 TCEAL2 TCEAL6 TENT5B TF TGFA TIAM2 TMEM26 TNFRSF11B TOR4A TPD52L1 TRPV4 TSC22D1 WWP2 ZBTB18 ZNF385C ZNF385D ZNF853
Column: ACR2-3-359-s006.xlsx-S4C_-_candidate_markers-Unnamed_1
Caption: 5117 (44%) were likely housekeeping genes (less than twofold differences in expression) (Supplementary Table **4A**)  Table S4  Click here for additional data file

Genes (755): ABCA1 ABCA6 ABCA8 ABCA9 ABCC3 ABCG1 ABLIM1 ABLIM3 ACACB ACKR1 ACOX2 ACSL5 ACSS3 ACTA1 ACTA2 ACTN2 ACVRL1 ADA ADAM33 ADAM9 ADAMTS12 ADAMTS14 ADAMTS2 ADAMTS4 ADAMTS7 ADAMTSL1 ADAMTSL4 ADCY4 ADCY7 ADD3 ADGRA2 ADGRD1 ADGRF5 ADGRG7 ADGRL4 ADH1A ADH1B ADH1C ADH4 ADIPOQ ADM AFAP1L1 AGRN AGTR1 AHR AHRR AIF1 AKAP12 ALCAM ALDH1A1 ALOX5AP AMPH ANGPT1 ANGPTL7 ANGPTL8 ANK2 ANKRD2 ANLN ANPEP APBB1IP APCDD1L APLN APOB APOBEC3C APOC1 APOE AQP1 ARC ARHGAP18 ARHGAP20 ARHGAP6 ARHGEF15 ARID5B ARL4C ARRB2 ASPM ATF3 ATP2A1 ATP6V0E2 ATP8B1 AURKB AZGP1 B4GALT1 BASP1 BCAM BCL2A1 BDKRB1 BHMT2 BICC1 BNC2 BST2 BTN3A2 BTN3A3 BTNL9 BUB1 BUB1B C1QA C1QB C1QC C1QTNF1 C1orf162 C1orf54 C2CD4B C3 C3AR1 C5AR1 C7 CA12 CA3 CALCRL CALD1 CALHM5 CAP2 CAVIN2 CCBE1 CCDC152 CCDC69 CCDC85B CCL2 CCL7 CCN5 CCNB2 CCND1 CCR1 CCR7 CD163 CD248 CD34 CD36 CD4 CD53 CD74 CD93 CDC42EP2 CDC45 CDCA2 CDH11 CDH5 CDK1 CDKN3 CEBPA CELF2 CEMIP CENPE CENPF CEP55 CES1 CFD CFI CH25H CHCHD10 CHN1 CHRDL1 CIDEC CIT CKAP2L CKM CLDN11 CLDN5 CLEC14A CLEC1A CLEC2B CLEC3B CLIC2 CLIC5 CLSTN2 CMKLR2 CMYA5 CNTN3 COL14A1 COL18A1 COL1A1 COL1A2 COL4A1 COL4A2 COL5A3 COL8A1 CORO6 COTL1 COXFA4L3 CPA3 CPED1 CPM CPVL CPZ CSF1R CSF2RB CSF3 CSRP2 CTSH CTSS CX3CL1 CXCL1 CXCL12 CXCL16 CXCL2 CXCL3 CXCL5 CXCL6 CXCL8 CXCR4 CYB5A CYBB CYGB CYP4A11 CYP4B1 CYP4X1 CYP4Z1 CYYR1 DAPK1 DDX60 DEPDC1 DES DGAT2 DGLUCY DIAPH3 DIPK2B DLGAP5 DLL4 DLX4 DNAJC25-GNG10 DOCK10 DOCK4 DRAM1 DTL DUSP4 E2F1 EBF1 EBF2 EBF3 ECM1 ECSCR EDN1 EDNRB EEF1A2 EEIG2 EFNB2 EGFL7 EGR1 EGR3 ELN EMB EMCN EMILIN2 EMX2 ENO3 ENPP2 ENPP4 EPB41L3 EPDR1 EPSTI1 ERAP2 EREG ESAM EXO1 EXT1 F10 F11R F2R F2RL3 F3 F8 FABP4 FAM107A FAM20A FAP FAS FASN FBLN1 FBLN2 FBLN5 FCER1G FCGR2A FGF10 FGF7 FGL2 FGR FHL2 FHL5 FILIP1L FKBP5 FLNC FLRT2 FMN2 FMO2 FNDC10 FOLR2 FOS FOSB FOXM1 FPR1 FPR3 FRMD6 FRRS1 FSTL1 FYN FZD2 FZD4 GABRE GADD45B GAMT GASK1B GBP1 GBP3 GDF15 GGT5 GIMAP4 GIMAP5 GIMAP6 GIMAP7 GIMAP8 GJA4 GLIPR2 GM2A GMFG GNA14 GNG11 GPAM GPD1 GPNMB GPR176 GPR183 GPR4 GREM2 GSE1 GYG2 H1-3 H1-5 H2AC13 H2AC7 H3C12 H3C14 HAS1 HAVCR2 HBEGF HCK HCLS1 HDAC7 HECW2 HELZ2 HEPH HIC1 HILPDA HLA-DMA HLA-DPA1 HLA-DQB1 HLA-DRA HLA-DRB1 HLA-DRB5 HMMR HSD17B11 HSPB1 HSPB3 HSPB6 HSPB7 HYCC1 IER2 IFI27 IFI30 IFI44 IFI6 IFIH1 IFIT1 IGF1 IGFBP3 IGFBP4 IL10RA IL13RA2 IL32 IL33 IL33R IL3RA IL4R IL6 IL7R INHBB INSYN1 IRAG1 IRAK3 IRX2 IRX3 ISG15 ITGA4 ITGA7 ITGB2 ITGBL1 ITPRIP JCAD JUN KCNIP2 KCNJ8 KCNK2 KCTD12 KDR KIF15 KIF20A KIF23 KIF2C KIF4A KIFC1 KIRREL1 KLF2 KLF7 KRT19 KRT7 KYNU LAIR1 LAMA2 LAMA4 LAMA5 LAMB1 LAMC1 LAPTM5 LBP LCP1 LDB2 LEP LGALS1 LGALS3BP LIF LILRB5 LIPE LMCD1 LMOD1 LOXL1 LOXL3 LPCAT2 LPL LRRC25 LRRC32 LRRK2 LXN LY6E LY6K LY96 LYVE1 LYZ MAMDC2 MAOA MAP1B MAP1LC3A MARCO MASP1 MB MCAM MCTP1 MECOM MEIS3 MEOX1 MEOX2 MEST MFAP4 MFAP5 MGST1 MGST2 MICB MID1 MIDEAS MITF MKI67 MLXIPL MME MMP1 MMP19 MMP2 MMRN1 MOB3B MPEG1 MS4A4A MS4A6A MS4A7 MSC MSR1 MSX1 MT1A MT1M MTSS1 MYBL2 MYBPC1 MYCT1 MYH1 MYH11 MYH2 MYH7 MYL1 MYL11 MYL2 MYL3 MYL9 MYLK MYO1B MYOZ1 MYPN NCAPG NCF2 NCKAP1L NEB NEDD9 NES NEURL1B NEXN NFATC4 NFKBIA NID1 NLGN1 NOD1 NOSTRIN NOX4 NPR3 NR4A1 NR4A3 NRAP NUF2 NUSAP1 OAS1 OAS2 OAS3 OBSCN OLFM2 OLFML2A OLFML3 PALM PAMR1 PAQR4 PARD3B PAWR PBK PCDH18 PCK1 PCSK1 PDCD1LG2 PDE1A PDE2A PDE3A PDE5A PDGFRA PDLIM1 PDZRN3 PENK PER1 PF4V1 PGF PHLDB2 PIMREG PKDCC PLAU PLCL2 PLD1 PLEK PLEKHA2 PLEKHG1 PLIN1 PLIN2 PLIN4 PLK2 PLK4 PLN PLPP1 PLPP3 PLTP PLVAP PNMA2 PODN POSTN PPARG PPL PPP1R1A PPP1R27 PRC1 PREX2 PSG4 PSG5 PSMB9 PTGER4 PTGES PTGFR PTP4A3 PTPRB PTPRG PTX3 PYGM QPCT RALGPS2 RAMP2 RARRES1 RASSF2 RBMS3 RBP7 RCAN1 RENBP RFTN1 RGS1 RGS5 RHOB RILP RIPOR2 RNASE1 RNASE6 RND3 RNF122 ROR1 RPS6KA2 RRAD RRM2 RSPO3 S100A4 S100A8 S1PR1 S1PR3 SAA1 SACK1D SAMD9 SAMHD1 SCARA5 SCARF1 SCG2 SCN8A SDK1 SELE SELENOP SEMA3C SEMA3F SEMA3G SEMA5A SEMA6B SEPTIN11 SERPINE1 SERPINF1 SFRP1 SFRP4 SGCA SH3BGRL2 SHANK3 SHCBP1 SHISAL1 SIK1 SKA3 SLC10A6 SLC11A1 SLC1A3 SLC2A12 SLC2A3 SLC2A4RG SLCO2B1 SLCO4A1 SLFN11 SLFN12 SLFN5 SLIT2 SLIT3 SLN SMAD7 SMTNL2 SNTB1 SORD SOX17 SPARCL1 SPC24 SPHK1 SPI1 SPNS2 SPOCD1 SPOCK1 SPRY1 SPRY4 SQOR SRPX ST3GAL5 STAB1 STAC STAT4 STC1 STK17B STMN2 STMN3 SVEP1 SYNPO2 SYTL2 TAGLN TAMALIN TBC1D9 TBX3 TC2N TCAP TCIM TCN2 TEK TFPI2 TGFBI THBS2 THEMIS2 THRSP THY1 TK1 TLDC2 TLN2 TMEM100 TMEM119 TMEM196 TMSB10 TMSB4X TNFAIP2 TNFAIP3 TNFAIP6 TNFRSF14 TNFRSF19 TNFRSF1B TNFRSF6B TNFSF15 TNFSF9 TNNC1 TNNC2 TNNI2 TNNT1 TNNT3 TOP2A TP53I11 TPM1 TPM4 TPX2 TRAF5 TRAK1 TRARG1 TREM1 TRIM22 TRIM63 TROAP TRPC4 TRPV2 TSHZ2 TSKU TSPAN15 TSPAN7 TTK TTN TYROBP UBA7 UBE2C UBE2L6 UCHL1 VCAN VEGFC VGLL3 VMO1 VSIG4 VWF WNT11 WNT2 WNT5A XAF1 XG XIRP1 ZBTB16 ZFP36 ZFP36L2
Column: ACR2-3-359-s006.xlsx-S4C_-_candidate_markers-Unnamed_16
Caption: 5117 (44%) were likely housekeeping genes (less than twofold differences in expression) (Supplementary Table **4A**)  Table S4  Click here for additional data file

Genes (781): ABCA1 ABCA6 ABCA8 ABCA9 ABCC3 ABCG1 ABLIM1 ABLIM3 ACACB ACKR1 ACOX2 ACSL5 ACSS3 ACTA1 ACTA2 ACTN2 ACVRL1 ADA ADAM33 ADAM9 ADAMTS12 ADAMTS14 ADAMTS2 ADAMTS4 ADAMTS7 ADAMTSL1 ADAMTSL4 ADCY4 ADCY7 ADD3 ADGRA2 ADGRD1 ADGRF5 ADGRG7 ADGRL4 ADH1A ADH1B ADH1C ADH4 ADIPOQ ADM AFAP1L1 AGRN AGTR1 AHR AHRR AIF1 AKAP12 ALCAM ALDH1A1 ALOX5AP AMPH ANGPT1 ANGPTL7 ANGPTL8 ANK2 ANKRD2 ANLN ANPEP APBB1IP APCDD1L APLN APOB APOBEC3C APOC1 APOE AQP1 ARC ARHGAP18 ARHGAP20 ARHGAP6 ARHGEF15 ARID5B ARL4C ARRB2 ASPM ATF3 ATP2A1 ATP6V0E2 ATP8B1 AURKB AZGP1 B4GALT1 BASP1 BCAM BCL2A1 BDKRB1 BHMT2 BICC1 BNC2 BST2 BTN3A2 BTN3A3 BTNL9 BUB1 BUB1B C1QA C1QB C1QC C1QTNF1 C1orf162 C1orf54 C2CD4B C3 C3AR1 C5AR1 C7 CA12 CA3 CALCRL CALD1 CALHM5 CAP2 CAVIN2 CCBE1 CCDC152 CCDC69 CCDC85B CCL2 CCL23 CCL3 CCL7 CCN5 CCNB2 CCND1 CCR1 CCR7 CD163 CD248 CD34 CD36 CD4 CD53 CD74 CD93 CDC42EP2 CDC45 CDCA2 CDH11 CDH5 CDK1 CDKN3 CEBPA CELF2 CEMIP CENPE CENPF CEP55 CES1 CFD CFI CH25H CHCHD10 CHN1 CHRDL1 CIDEC CIT CKAP2L CKM CLDN11 CLDN5 CLEC14A CLEC1A CLEC2B CLEC3B CLIC2 CLIC5 CLSTN2 CMKLR2 CMYA5 CNTN3 COL14A1 COL18A1 COL1A1 COL1A2 COL4A1 COL4A2 COL5A3 COL8A1 CORO6 COTL1 COXFA4L3 CPA3 CPED1 CPM CPVL CPZ CSF1R CSF2RB CSF3 CSRP2 CTSH CTSS CX3CL1 CXCL1 CXCL12 CXCL16 CXCL2 CXCL3 CXCL5 CXCL6 CXCL8 CXCR4 CYB5A CYBB CYGB CYP4A11 CYP4B1 CYP4X1 CYP4Z1 CYYR1 DAPK1 DDX60 DEPDC1 DES DGAT2 DGLUCY DIAPH3 DIPK2B DLGAP5 DLL4 DLX4 DNAJC25-GNG10 DOCK10 DOCK4 DRAM1 DTL DUSP4 E2F1 EBF1 EBF2 EBF3 ECM1 ECSCR EDN1 EDNRB EEF1A2 EEIG2 EFNB2 EGFL7 EGR1 EGR3 ELN EMB EMCN EMILIN2 EMX2 ENO3 ENPP2 ENPP4 EPB41L3 EPDR1 EPSTI1 ERAP2 EREG ESAM EXO1 EXT1 F10 F11R F2R F2RL3 F3 F8 FABP4 FAM107A FAM20A FAP FAS FASN FBLN1 FBLN2 FBLN5 FCER1G FCGR2A FCGR2C FGF10 FGF7 FGL2 FGR FHL2 FHL5 FILIP1L FKBP5 FLNC FLRT2 FMN2 FMO2 FNDC10 FOLR2 FOS FOSB FOXM1 FPR1 FPR3 FRMD6 FRRS1 FSTL1 FYN FZD2 FZD4 GABRE GADD45B GAMT GASK1B GBP1 GBP3 GDF15 GGT5 GIMAP4 GIMAP5 GIMAP6 GIMAP7 GIMAP8 GJA4 GLIPR2 GM2A GMFG GNA14 GNG11 GPAM GPD1 GPNMB GPR176 GPR183 GPR4 GREM2 GSE1 GSTT1 GYG2 H1-3 H1-5 H2AC13 H2AC14 H2AC16 H2AC17 H2AC7 H2AC8 H2BC14 H2BC17 H2BC9 H3C12 H3C14 H3C2 H3C3 H3C7 H3C8 H4C13 H4C5 H4C6 HAS1 HAVCR2 HBEGF HCK HCLS1 HDAC7 HECW2 HELZ2 HEPH HIC1 HILPDA HLA-DMA HLA-DPA1 HLA-DQB1 HLA-DRA HLA-DRB1 HLA-DRB5 HMMR HSD17B11 HSPB1 HSPB3 HSPB6 HSPB7 HYCC1 IER2 IFI27 IFI30 IFI44 IFI6 IFIH1 IFIT1 IGF1 IGFBP3 IGFBP4 IL10RA IL13RA2 IL32 IL33 IL33R IL3RA IL4R IL6 IL7R INHBB INSYN1 IRAG1 IRAK3 IRX2 IRX3 ISG15 ITGA4 ITGA7 ITGB2 ITGB3 ITGBL1 ITPRIP JCAD JUN KCNIP2 KCNJ8 KCNK2 KCTD12 KDR KIF15 KIF20A KIF23 KIF2C KIF4A KIFC1 KIRREL1 KLF2 KLF7 KRT19 KRT7 KYNU LAIR1 LAMA2 LAMA4 LAMA5 LAMB1 LAMC1 LAPTM5 LBP LCP1 LDB2 LEP LGALS1 LGALS3BP LIF LILRB5 LIPE LMCD1 LMOD1 LOXL1 LOXL3 LPCAT2 LPL LRRC25 LRRC32 LRRK2 LXN LY6E LY6K LY96 LYVE1 LYZ MAMDC2 MAOA MAP1B MAP1LC3A MARCKS MARCO MASP1 MB MCAM MCTP1 MECOM MEIS3 MEOX1 MEOX2 MEST MFAP4 MFAP5 MGST1 MGST2 MICB MICOS10-NBL1 MID1 MIDEAS MITF MKI67 MLXIPL MME MMP1 MMP19 MMP2 MMRN1 MOB3B MPEG1 MRC1 MS4A4A MS4A6A MS4A7 MSC MSR1 MSX1 MT1A MT1M MTSS1 MYBL2 MYBPC1 MYCT1 MYH1 MYH11 MYH2 MYH7 MYL1 MYL11 MYL2 MYL3 MYL9 MYLK MYO1B MYOZ1 MYPN NBL1 NCAPG NCF2 NCKAP1L NEB NEDD9 NES NEURL1B NEXN NFATC4 NFKBIA NID1 NLGN1 NOD1 NOSTRIN NOX4 NPR3 NR4A1 NR4A3 NRAP NUF2 NUSAP1 OAS1 OAS2 OAS3 OBSCN OLFM2 OLFML2A OLFML3 PALM PAMR1 PAQR4 PARD3B PAWR PBK PCDH18 PCK1 PCSK1 PDCD1LG2 PDE1A PDE2A PDE3A PDE5A PDGFRA PDLIM1 PDZRN3 PENK PER1 PF4V1 PGF PHLDB2 PIMREG PKDCC PLAU PLCL2 PLD1 PLEK PLEKHA2 PLEKHG1 PLIN1 PLIN2 PLIN4 PLK2 PLK4 PLN PLPP1 PLPP3 PLTP PLVAP PNMA2 PODN POSTN PPARG PPL PPP1R1A PPP1R27 PRC1 PREX2 PSG4 PSG5 PSMB9 PTGER4 PTGES PTGFR PTP4A3 PTPRB PTPRG PTX3 PYGM QPCT RALGPS2 RAMP2 RARRES1 RASL10B RASSF2 RBMS3 RBP7 RCAN1 RENBP RFTN1 RGS1 RGS5 RHOB RILP RIPOR2 RNASE1 RNASE6 RND3 RNF122 ROR1 RPS6KA2 RRAD RRM2 RSPO3 S100A4 S100A8 S1PR1 S1PR3 SAA1 SACK1D SAMD9 SAMHD1 SCARA5 SCARF1 SCG2 SCN8A SDK1 SELE SELENOP SEMA3C SEMA3F SEMA3G SEMA5A SEMA6B SEPTIN11 SERPINE1 SERPINF1 SFRP1 SFRP4 SGCA SH3BGRL2 SHANK3 SHCBP1 SHISAL1 SIK1 SKA3 SLC10A6 SLC11A1 SLC1A3 SLC2A12 SLC2A3 SLC2A4RG SLCO2B1 SLCO4A1 SLFN11 SLFN12 SLFN5 SLIT2 SLIT3 SLN SMAD7 SMTNL2 SNTB1 SORD SOX17 SPARCL1 SPC24 SPHK1 SPI1 SPNS2 SPOCD1 SPOCK1 SPRY1 SPRY4 SQOR SRPX ST3GAL5 STAB1 STAC STAT4 STC1 STK17B STMN2 STMN3 SVEP1 SYNPO2 SYTL2 TAGLN TAMALIN TBC1D9 TBX3 TC2N TCAP TCIM TCN2 TEK TFPI2 TGFBI THBS2 THEMIS2 THRSP THY1 TK1 TLDC2 TLN2 TMEM100 TMEM119 TMEM196 TMSB10 TMSB4X TNFAIP2 TNFAIP3 TNFAIP6 TNFRSF14 TNFRSF19 TNFRSF1B TNFRSF6B TNFSF15 TNFSF9 TNNC1 TNNC2 TNNI2 TNNT1 TNNT3 TOP2A TP53I11 TPM1 TPM4 TPX2 TRAF5 TRAK1 TRARG1 TREM1 TRIM22 TRIM63 TROAP TRPC4 TRPV2 TSHZ2 TSKU TSPAN15 TSPAN7 TTK TTN TUBB3 TXNIP TYROBP UBA7 UBE2C UBE2L6 UCHL1 VCAN VEGFC VGLL3 VMO1 VSIG4 VWF WNT11 WNT2 WNT5A XAF1 XG XIRP1 ZBTB16 ZFP36 ZFP36L2
Column: ACR2-3-359-s006.xlsx-S4C_-_candidate_markers-Unnamed_17
Caption: 5117 (44%) were likely housekeeping genes (less than twofold differences in expression) (Supplementary Table **4A**)  Table S4  Click here for additional data file

Genes (149): ACAN ANK3 ANOS1 AOC2 AQP3 ATF7IP2 B4GALNT3 B4GALT6 BAMBI BCL2 BGN BMP2 BMP6 BMPER C1QTNF3 CCDC7 CCN6 CDKL1 CDO1 CHI3L2 CHST10 CHST3 CILP CILP2 CLU COL11A1 COL27A1 COL9A2 COLGALT2 COMP CRISPLD1 CSPG4 CXCL14 DDIT4L DLX5 DRC11 ECRG4 EDIL3 EGFLAM EMILIN1 ENPP1 EPHB3 EPS8L2 F5 FGFBP2 FGFR2 FGFRL1 FMOD FRMD4B FRY FRZB FXYD6 FZD8 GAB1 GABRA4 GALE GPC5 GPC6 GPR88 GPRC5C GPSM1 HAPLN1 HHAT HHIPL2 HS3ST3A1 IL17D ISG20 ISM1 ITGA10 ITM2A IVNS1ABP KCNMA1 KCNQ5 KCNT2 KIAA1755 LAG3 LRP8 MBOAT1 MELTF MGP MSRB1 MYO10 NEBL NGEF NRK NTN1 OGN OMD ORMDL3 PAPPA PAPSS2 PCOLCE2 PEG3 PHGDH PIEZO2 PIWIL4 PKN3 PPP4R4 PRKCA PSAT1 PUS10 PXYLP1 PYCR1 RANBP3L RAP1GAP2 RNF19B S100A3 S100B SBSPON SCARA3 SCNN1A SCRG1 SCUBE1 SDC1 SDK2 SEMA3D SEMA3E SERPINA1 SERPINA5 SH3BP2 SHISA2 SLC27A4 SLC38A1 SLC40A1 SLC5A3 SLITRK4 SMOC2 SMOX SOD3 SOX5 SOX9 SPATA13 SPINT2 ST6GAL1 STEAP3 STK26 TAC1 TCEAL2 TENT5B TIAM2 TNFRSF11B TOR4A TPD52L1 TRPV4 TSC22D1 WWP2 ZBTB18 ZNF385D ZNF853
Column: ACR2-3-359-s006.xlsx-S4D_-_AC_markers-Table_S4D_Delineation_of_212_AC_markers; ACR2-3-359-s006.xlsx-S4D_-_AC_markers-Unnamed_21
Caption: 5117 (44%) were likely housekeeping genes (less than twofold differences in expression) (Supplementary Table **4A**)  Table S4  Click here for additional data file

Genes (81): ADAMTSL2 ADGRG6 B3GNT7 BEX2 BEX5 CASP12 CCDC85A CD8B CD8B2 CDRT4 CHAC2 CHAD CHADL CHDH CHST6 CLEC3A CNMD CNTFR COL10A1 COL11A2 COL2A1 COL9A3 CPAMD8 CYTL1 DIO3 DNAH11 DSP DYNC1I1 EMILIN3 EXTL1 FBXO2 FGFR3 FHIP1A FOXA3 FXYD6-FXYD2 FZD9 GPR75 GPRC5B IBSP IL17RB ITIH6 KCNA6 KCNK5 KRT18 KRT8 MALL MATN3 MCOLN2 MDFI MFAP3L MIA MSMP MYO5B NEBL NIM1K NOS2 P3H2 PALD1 PCDHGA2 PHOSPHO1 PRKCQ PRKCZ RAB11FIP4 S100A1 S100A2 SCIN SDR42E1 SEPTIN5 SERPINA10 SERPINA3 SERPINA6 SLC14A1 SLC38A3 SNORC SSTR2 SSTR5 TCEAL6 TF TGFA TMEM26 ZNF385C
Column: ACR2-3-359-s006.xlsx-S4D_-_AC_markers-Unnamed_37
Caption: 5117 (44%) were likely housekeeping genes (less than twofold differences in expression) (Supplementary Table **4A**)  Table S4  Click here for additional data file

Genes (282): A4GALT AASS ABI3BP ACKR3 ADAMTS1 ADAMTSL3 ADGRA3 ADGRG2 AGT AK1 AK4 AKR1C2 ALDH1A2 AMOTL2 ANGPTL2 ANGPTL4 ANGPTL5 ANKH ANKRD50 ANTXR1 AOPEP APOD ARHGAP23 ARHGAP29 ASPN AXL BACE1 BCAT1 BMERB1 BMP4 BOC C11orf96 C1R CAV1 CAV2 CAVIN1 CAVIN3 CCDC80 CCN1 CDC42EP1 CDC42EP4 CDC42EP5 CDON CERCAM CFH CGNL1 CHI3L1 CLIC6 CLIP3 CLMP COL12A1 COL16A1 COL5A1 COL5A2 COL6A1 COL6A2 COL6A3 COL8A2 COPZ2 COXFA4L2 CP CPE CREB5 CRLF1 CRTAC1 CRYAB CSGALNACT1 CTDSPL CYP26B1 DBN1 DCHS1 DCN DDAH1 DEFB1 DEPP1 DIO2 DKK3 DLC1 DLX3 DPT DSEL DSG2 DYNC2H1 EFEMP2 EGFR EHD2 EML1 EMP2 ENAH ERBB2 ERRFI1 FAM180A FAT1 FAT4 FAXDC2 FBN1 FBXL7 FGF2 FIBIN FKBP10 FN1 FNDC4 FOXC1 FZD10 FZD7 GALNT15 GALNT18 GALNT5 GAS1 GFPT2 GHR GLI3 GOLM1 GPC1 GPRC5A GPX3 GPX8 GSTA4 GULP1 HMCN1 HOXA9 HOXC10 HOXC9 HSD11B1 HSD3B7 HSPB8 HSPG2 HYAL1 IFITM3 IGFBP7 INTU ISLR ITGA11 ITGB8 KANK2 KCNJ15 KCNK1 KIF7 KITLG LAMB2 LGI4 LHFPL6 LIFR LOX LOXL2 LOXL4 LPAR1 LRRC1 LTBP3 LTBP4 LUM LVRN LYNX1 MAB21L2 MAOB MAP1A MATN2 MEDAG MFGE8 MOCS1 MORC4 MRAP2 MRC2 MSRB3 MXRA8 MYH10 NAV1 NDNF NEGR1 NFIA NFIB NNMT NOVA1 NPR2 NRN1 OBSL1 OSMR P4HA2 PALMD PARVA PCOLCE PCYOX1 PDGFD PDGFRB PDLIM3 PDLIM4 PDPN PID1 PITX1 PLA2G2A PLEKHH2 PLOD2 PLSCR4 PPFIBP1 PPIC PPP1R3C PRDM5 PRELP PRG4 PROCR PRRX2 PRUNE2 PSD3 PTPN14 PTPRD PTPRS PXDN RAB23 RAI14 RASL12 RASSF8 RERG RETREG1 RFTN2 RGMA RHBDF1 RHOBTB3 ROR2 RSPO2 S100A16 SASH1 SELENBP1 SELP SERPING1 SERPINH1 SGCB SGCD SH3PXD2B SHISA4 SIX1 SIX2 SIX4 SLC16A2 SLC16A4 SLC1A1 SLC29A1 SLC2A10 SLC39A14 SLC7A2 SLPI SMAD6 SMARCA1 SMOC1 SNAI2 SPARC STEAP2 STEAP4 STON1 SYDE1 SYTL4 TBC1D8B TBX15 TCF7L2 TEAD1 TEAD3 TFPI TGFB1I1 TGFBR3 THBS4 TIMP3 TIMP4 TM4SF1 TMEM45A TMEM47 TMEM98 TMOD1 TMTC1 TNS2 TNXB TPBG TPM2 TRPC1 TSPAN6 UGDH VASN VCAM1 VSTM4 VWA1 WWTR1 ZCCHC24 ZNF385B ZNF608
Column: ACR2-3-359-s006.xlsx-S4E_-_AC_FLS_markers-Unnamed_21
Caption: 5117 (44%) were likely housekeeping genes (less than twofold differences in expression) (Supplementary Table **4A**)  Table S4  Click here for additional data file

Genes (529): ABCA1 ABCA6 ABCA8 ABCA9 ABCC3 ABCG1 ABLIM1 ACACB ACKR1 ACSL5 ACSS3 ACTA2 ACVRL1 ADA ADAM33 ADAM9 ADAMTS2 ADAMTS4 ADAMTSL1 ADAMTSL4 ADCY7 ADD3 ADGRA2 ADGRD1 ADH1B ADM AGTR1 AHR AIF1 AKAP12 ALCAM ALDH1A1 ALOX5AP AMPH ANGPT1 ANGPTL7 ANK2 ANPEP APBB1IP APLN APOBEC3C APOC1 APOE ARC ARHGAP18 ARHGAP20 ARHGAP6 ARID5B ARL4C ARRB2 ATF3 ATP8B1 B4GALT1 BASP1 BDKRB1 BHMT2 BICC1 BNC2 BST2 BTN3A2 BTN3A3 C1QA C1QB C1QC C1QTNF1 C1orf162 C1orf54 C3 C3AR1 C5AR1 C7 CA12 CALCRL CALD1 CAVIN2 CCBE1 CCDC152 CCDC69 CCDC85B CCL2 CCL3 CCN5 CCND1 CCR1 CD163 CD248 CD34 CD36 CD4 CD53 CD74 CDC42EP2 CDH11 CDKN3 CEBPA CELF2 CEMIP CENPF CFD CFI CH25H CHCHD10 CHRDL1 CLDN11 CLEC1A CLEC2B CLEC3B CLIC2 CLIC5 CLSTN2 CMKLR2 CMYA5 COL14A1 COL18A1 COL1A1 COL1A2 COL4A1 COL4A2 COL5A3 COL8A1 CORO6 COTL1 COXFA4L3 CPED1 CPM CPVL CSF1R CSRP2 CTSH CTSS CX3CL1 CXCL1 CXCL12 CXCL16 CXCL2 CXCL3 CXCL6 CXCL8 CXCR4 CYB5A CYBB CYGB CYP4X1 DAPK1 DDX60 DES DGLUCY DLX4 DOCK4 DRAM1 DUSP4 EBF1 EBF2 EBF3 ECM1 EDNRB EEIG2 EFNB2 EGFL7 EGR1 EGR3 ELN EMB EMILIN2 ENPP2 ENPP4 EPB41L3 EPDR1 EPSTI1 ERAP2 EREG EXT1 F3 F8 FAM107A FAM20A FAP FAS FASN FBLN1 FBLN2 FBLN5 FCER1G FGF10 FGF7 FGL2 FGR FHL2 FILIP1L FKBP5 FLNC FLRT2 FMO2 FOLR2 FOS FOSB FPR3 FRMD6 FSTL1 FYN FZD4 GABRE GADD45B GAMT GASK1B GBP1 GBP3 GDF15 GGT5 GIMAP4 GIMAP7 GLIPR2 GM2A GMFG GNA14 GNG11 GPAM GPNMB GPR176 GPR183 GSE1 GYG2 H4C5 HAS1 HBEGF HCK HCLS1 HDAC7 HELZ2 HEPH HIC1 HILPDA HLA-DMA HLA-DPA1 HLA-DQB1 HLA-DRA HLA-DRB1 HLA-DRB5 HSD17B11 HSPB1 HSPB6 HYCC1 IER2 IFI27 IFI30 IFI44 IFI6 IFIH1 IFIT1 IGF1 IGFBP3 IGFBP4 IL32 IL33 IL4R IL6 IL7R INHBB IRAK3 IRX3 ISG15 ITGA7 ITGB2 ITGBL1 ITPRIP JCAD JUN KCNK2 KCTD12 KIRREL1 KLF2 KLF7 KYNU LAMA2 LAMA4 LAMA5 LAMB1 LAMC1 LAPTM5 LBP LCP1 LDB2 LGALS1 LGALS3BP LMCD1 LMOD1 LOXL1 LOXL3 LPCAT2 LRRC32 LRRK2 LXN LY6E LY96 LYVE1 LYZ MAMDC2 MAOA MAP1B MAP1LC3A MARCKS MARCO MASP1 MCAM MCTP1 MECOM MEIS3 MEOX1 MEOX2 MEST MFAP4 MFAP5 MGST1 MGST2 MICB MID1 MIDEAS MITF MLXIPL MME MMP1 MMP19 MMP2 MOB3B MPEG1 MS4A4A MS4A6A MS4A7 MSC MSR1 MSX1 MT1A MT1M MTSS1 MYH11 MYL9 MYLK MYO1B NBL1 NCF2 NCKAP1L NEDD9 NES NEXN NFATC4 NFKBIA NID1 NOD1 NOX4 NPR3 NR4A1 NR4A3 OAS1 OAS2 OAS3 OLFM2 OLFML2A OLFML3 PALM PAMR1 PARD3B PCDH18 PCK1 PCSK1 PDCD1LG2 PDE1A PDE3A PDE5A PDGFRA PDLIM1 PDZRN3 PENK PER1 PGF PHLDB2 PKDCC PLAU PLCL2 PLD1 PLEK PLEKHA2 PLEKHG1 PLIN1 PLIN2 PLK2 PLPP1 PLPP3 PLTP PNMA2 PODN POSTN PPARG PPL PPP1R1A PRC1 PREX2 PSMB9 PTGER4 PTGES PTGFR PTPRG PTX3 PYGM RALGPS2 RAMP2 RARRES1 RASL10B RASSF2 RBMS3 RCAN1 RFTN1 RGS1 RGS5 RHOB RILP RIPOR2 RNASE1 RNASE6 RND3 RPS6KA2 RRAD RSPO3 S100A4 S100A8 S1PR1 S1PR3 SAMD9 SAMHD1 SCARA5 SCG2 SDK1 SELENOP SEMA3C SEMA3G SEMA5A SEMA6B SEPTIN11 SERPINE1 SERPINF1 SFRP1 SFRP4 SGCA SH3BGRL2 SHISAL1 SIK1 SLC11A1 SLC1A3 SLC2A12 SLC2A3 SLC2A4RG SLCO2B1 SLFN11 SLFN12 SLFN5 SLIT2 SLIT3 SLN SMAD7 SNTB1 SPARCL1 SPHK1 SPOCK1 SPRY1 SPRY4 SQOR SRPX ST3GAL5 STAB1 STK17B STMN2 STMN3 SVEP1 SYNPO2 SYTL2 TAGLN TAMALIN TBC1D9 TBX3 TC2N TCIM TCN2 TGFBI THBS2 THEMIS2 THY1 TLN2 TMEM100 TMEM119 TMEM196 TMSB10 TMSB4X TNFAIP2 TNFAIP3 TNFAIP6 TNFRSF14 TNFRSF19 TNFRSF1B TNFSF15 TNFSF9 TNNT3 TP53I11 TPM1 TPM4 TRAF5 TRAK1 TREM1 TRIM22 TRPV2 TSHZ2 TSKU TSPAN15 TSPAN7 TTN TXNIP TYROBP UBA7 UBE2L6 UCHL1 VCAN VEGFC VGLL3 VSIG4 WNT11 WNT5A XAF1 XG ZBTB16 ZFP36 ZFP36L2
Column: ACR2-3-359-s006.xlsx-S4F_-_FLS_markers-Table_S4F_Delineation_of_168_FLS_markers
Caption: 5117 (44%) were likely housekeeping genes (less than twofold differences in expression) (Supplementary Table **4A**)  Table S4  Click here for additional data file

Paper: PMC8207692 (part 2 of 3)
